Paper: PMC11409837
Gene lists read by software from the paper's tables and supplementary files (Rummagene). Names were converted to human gene symbols, whatever the organism studied; row order is not kept.

Column: v1.xml-Table_2-Target_Antigen_1
Genes (6): MET, KDR, MUC1, PSCA, ROR1, EPCAM
